Source: Rummagene, which extracts columns of genes from supplementary tables. Genes are given as human symbols even where the study used another organism, and not in the table's order.

Genes (1943): OPLAH ADHFE1 GRAMD2B PEX7 NCOA1 OSGEP LUZP1 CTNNBIP1 KCNU1 GNPDA2 PITRM1 SPIN1 HCFC2 DENND2B IGFBP5 DLG5 PPFIA1 SUCLG1 NR3C1 GPC5 CHST11 KCTD1 CCL21 ALDH4A1 SLC35B4 PCMTD1 SH3PXD2B CYP7B1 PPM1M ATP2A2 SPEG NTRK3 ADAMTS6 PRELP DPY19L3 IL6ST PLPP3 ATP1B2 SIAE FNDC3B CD38 ABCB9 SMPD1 PON2 CDC25B SPAG5 CLMN NEK8 ATF5 TM2D3 NGEF CHST1 PAQR3 STARD8 ITSN1 AIFM2 TRIM47 TPMT ZMPSTE24 PTGFRN KLF15 MANSC1 ECE2 TSPAN33 IMPACT TUBB6 ZNRF3 AMMECR1L LRP4 SP5 AQP9 SLC30A5 CHD1 HSD17B10 AKNA TPP1 RGL3 MAPK12 HSPA4L TAFA5 PRELID3A SBNO2 ACOT6 ACTB CKAP4 ABR MEGF10 TICAM1 FABP5 NTRK2 RAP2B SLC25A16 STK38L IQCE ANTXR1 SEC14L2 PCBD2 EPDR1 LCAT AS3MT FZD2 INSR NPEPPS RRM2 GPR137B PRKAG1 ANXA2 PROCR DDT USP54 FJX1 BMAL1 BMPR1A PNPLA7 NBEAL1 VAMP8 AXL GRINA PFAS CD63 PLN MYOM3 MFAP3L HMG20B LAP3 PAG1 HADHB NUMB VPS26C MAPKAPK3 FUNDC2 NSUN4 HEYL RGS1 HIBCH FGD6 NXT2 SMARCD2 TRAF3 HSD11B1 ZBTB20 DRC8 B4GALT1 TMEM106B SAMD14 MDK GRIN3A MCM3 SRR TGIF2 BCKDHB TRDMT1 AMIGO1 LIMD1 PTPRZ1 ITPRID2 FMO1 MIER1 GOLGA1 GLIS2 FBXO44 STK38 LRP8 DLGAP1 MAPRE2 CTNND1 ERBB2 HSPA8 LPP SERPINE2 SACM1L SRGAP3 SLC39A14 CCDC122 IGSF1 SREBF1 VASN TAPBP SEMA4B PTPN13 CHD9 TCF3 AKT2 DUSP6 ZHX1 IGFBP2 GLDC PHYH HMGCL CTH FOXRED2 PPP1R3C RIMS4 CACNB1 OXNAD1 KCTD15 LTBP3 PBX1 TMEM161B PRC1 UGP2 TTC23 SWAP70 MCEE ARID5A PFKFB3 CCDC127 SULT1A3 MANEA BCKDHA AQP11 DYNC2LI1 IRF3 SCD SDSL DAG1 NRP1 LYRM4 ABCD3 RDH14 ASPNAT FZD7 DUSP11 PEX3 ESCO1 KCMF1 PALLD TEAD2 NFKBIA SCG3 LNPEP TRPM3 ABHD8 SLC4A4 IL17RD ALDH1L1 TRIB2 ACP2 IFNAR1 CROT ALDH5A1 SNX5 DENND1A METTL9 ALDH1A1 AMHR2 KCTD6 ALCAM DRP2 AMPD3 PAQR7 CLCN2 CSPP1 EMP2 CBR3 ARMC9 CTBS CCDC6 FGFBP3 MGAT5 AGA PPARGC1A OAT ITGAV FHL1 PDGFD GPC4 MFNG CDKN1B PTGS1 ETV5 EVC MGST1 TMEM168 MRO POFUT1 CFLAR GPD1 ACOT11 PGM2 CASKIN1 CD164 LIME1 NUDT6 PEX16 SFRP1 TNFRSF1A VAMP4 CTNNA1 F2R DERL1 STAT3 CHRDL1 DHX35 GBE1 DMD PHGDH ST6GALNAC5 TGDS WNT7A CIT TTC32 SGIP1 P4HA2 DZIP1L EGLN3 DENND10 EDNRB GOLPH3 RFC1 ERN1 RFTN2 CTNS EMID1 LOXL1 LGALS1 CCDC25 TPCN1 FBXO2 IFT54 PCCA LYPLA1 AP1S2 ELN MBOAT2 GRN GSR ALDOC ETFB VIM APPL2 SLC30A10 PSAT1 IDH3G TMEM51 METTL26 TRPM7 TBCEL NEO1 D2HGDH ATAD3C TAGLN PTPRG PLCD1 RNASE10 HEPACAM ZFP36L1 DBX2 TNFRSF19 NEK1 KCNK2 FAT1 IDH2 CDH10 PARP3 AMIGO2 PTN DAB1 GSTK1 CAVIN3 STAG1 NMT2 NMI DENND4C USP53 MAGI1 TECTB SOX5 GPR146 MGLL TLR6 RNF121 PLCE1 SLC41A1 BCL2 AQR EFHD2 DISP1 THAP12 PIAS1 ANK2 ZFP36 PXDN FBXL4 COL4A5 POMT2 HIBADH MACF1 RAPGEF3 LFNG CNTFR PPP2R2B FZD1 PIGV C3orf38 AXIN2 SKIC8 PDE4B PHKB RUNDC1 GPR37L1 RPA2 TAGLN3 COL5A2 CAT ADCY2 RSU1 NUF2 CD14 RNH1 RWDD4 SPARC CDKN2C ARMC8 CLDN12 BMP2K RTP4 PNPLA8 CAPN7 FDFT1 PSPH NFE2L2 PTER TATDN3 CKB RASA3 ACADVL CGRRF1 IFITM2 CRIP2 SFXN2 WIPI1 MSRB2 SH3BGRL STK40 CEP63 AMOT MIB1 BOC CAD ID4 LDLR PSMF1 TULP3 NAT1 ADCY8 SALL3 TTPA CDC42SE1 RO60 POU3F2 EPHB3 SLC25A20 CYP1B1 PTTG1IP EVC2 NDUFS4 NPR2 TEX2 MAGEH1 PPARA TMEM176A PARP12 MKS1 RILP PURA TNFAIP2 TMEM115 NAGA PMP22 SOX9 ANKS3 NT5C2 PPP1R1A MSI2 PARVA FCSK TPX2 S100A16 SNED1 GRTP1 SFMBT2 DHTKD1 CNTNAP2 CDC42BPG GABRG1 E2F5 SEMA6D IARS2 CCNL1 PROCA1 NR2E1 ACAA2 TOR1AIP1 RHOQ FNBP1 ATG7 GPSM2 PRKCD LPIN1 PDGFRL IER2 PTPN9 PTPN12 PHKG1 NR3C2 LOXL3 N4BP2 TGFB3 TBC1D2B ABCB1 ZFYVE21 HHATL ALAS1 SLC1A3 TRAM1 TAX1BP1 ZSWIM6 METRN MEF2D TXN2 DBT NGLY1 TIMP3 TPST2 TACC3 KCTD14 KLHL24 MCC SORCS2 TNPO1 MAP3K1 CDC73 DGAT1 LRCH3 ENTPD2 SLC39A13 CRISPLD2 GLIS3 SLC6A11 FBXL3 SLC20A1 ZFAND3 LACTB2 POFUT2 LRP1 LXN SLU7 RAB5A ADRA1A ACSS1 CRY1 ABHD11 MAPK4 ITGA6 ALDH7A1 POU2F1 CTSZ ST13 MFSD1 CLU HMGB2 LAMP2 IFNGR1 LAPTM4A MCM4 NSDHL ATP6V0E1 DUSP1 HACL1 PDK4 FBXO3 QSER1 REPIN1 UTP6 CD320 DHDH PPIG UPP1 MTX3 FOLH1 AHCYL1 SPSB4 TNIK SPECC1 PLA2G7 SELENOP NUP93 SLC2A12 GLO1 DNMBP GNG12 TMEM43 PLEKHA3 MTFR1 SMC5 KYAT3 NOTCH1 TLCD1 LAMA2 RASA2 FNDC5 EYA1 TLCD4 PXMP4 CABLES1 STARD5 PIP4P2 DDIT3 SLC15A2 SREBF2 DDHD1 GLI3 DAAM2 CS H3C15 TANK CELSR1 PRKRA TCF4 TDRD3 PCK2 FADS1 PIK3CA PELI2 CEP350 ARHGAP12 GCSH BMPER GPD2 HEY1 GNG5 EML3 ACOT1 GLUL GPAM TST GCA JUN LSAMP DERL2 SNAPC2 AGPAT3 ELF5 RCN2 UNC13C ISCA2 CLTC PITPNC1 DHCR7 SUOX CLASP2 SRC VAV3 HDAC8 PAIP1 CCDC50 LYPD6 PPIC MXRA8 CPEB4 HYAL1 FOS PLCD4 PALS2 NSMAF CDH4 TPRKB SEMA4A ALPL FMO5 TOR1AIP2 SLC13A5 SOD3 SLC2A10 ABI1 CLPX ISLR RDH5 CDK5RAP2 EMP1 RSPO3 PPTC7 BCL2L13 NNT GPM6B ANXA6 DTX1 PLEKHF2 MDFIC SLC25A42 COL4A4 PAICS MRPS35 GEMIN8 GRAMD1C INCA1 HSPB6 ST3GAL2 PPP1R3D SLC2A8 RFX4 TRIOBP ANP32E LTBR IRF1 TRIM9 EXOSC3 SLC39A12 TBL1Y GFAP CSPG5 SGCB TOR3A NFKBIZ KLF3 FMO2 TFAP2C XPOT PINK1 S100A4 MYRIP BAALC EGFR ACADL BFAR ADAMTS1 SYT12 PLCG1 SOAT1 PLXNB1 ZHX3 TMPO SLC37A2 CLIC1 RSPO1 THRSP SLC26A6 LGALS3BP EYA4 INTU IRF2BP2 XRCC5 GPM6A MRPL28 ARSA CREG1 PDGFC MED25 COQ10B POU3F4 ST6GAL1 CSDC2 CLCC1 AIFM1 MFSD11 ZDHHC18 DYNLRB2 RSBN1 PDCD4 RORB SDC2 ACSBG1 CHST7 SLC49A4 ETFRF1 UBE2L3 HAPLN1 AK3 RRS1 CPT2 NHERF1 LHX2 GAS1 PDPN LYSMD2 DDR2 ST6GALNAC4 POLE4 KIFC3 CPNE1 PGM1 LHFPL6 LASP1 GPX7 RIDA ARHGAP5 SIRT3 NOTCH3 ARHGEF19 DDIT4L MAT2A SLC14A1 TMEM176B FBXO30 FADS2 LYN PBXIP1 ZBTB37 VIT CCND3 C1QTNF5 RBM20 CHST10 TGFB2 AGL KCND1 FAM120A SUMF1 HDAC4 PKD1 TBC1D12 PLPP4 TTLL11 CIB1 ATAD2 PYGL LRRC8A USP40 RSAD2 BTD TMEM41B TTC8 RNF180 ELAVL1 EMX2 SYNPO2 TNFAIP8 OLFML1 NCAM1 NFIA SLC1A2 NPC1 CCDC3 ENAH STXBP4 SLC30A7 PDE9A MID2 NCOR1 C2 ABCA5 EPAS1 MICAL1 DENND2A SERPINF2 RREB1 VANGL2 DET1 RNF139 NMB ACADM PIGG WSB1 SLCO1C1 BCAR3 TJP1 KIF2C ID3 GNAO1 DSN1 CDC50A GADD45G MAN2A2 H2BC11 GSTZ1 MAPKAP1 PGGHG DCXR INHBB KIF1C PTEN ISCU ACADSB USP2 IRAK2 ABHD14B LDHB APOC3 SDF2 LIX1 DGCR6L TTC12 PLXDC2 TMEM129 RBPMS2 MCCC1 YAP1 SLC7A11 KCNK1 NT5DC2 FGF1 ST3GAL4 M6PR ZC3H6 TPBG HDHD2 AGTRAP SAP30L RAB43 POR WWC2 CDC14A ACAD8 RHOJ GRIN2C AP3S1 NDP NCAPD2 PDLIM4 MRPS6 GABRA4 ACSL6 SKI SORBS1 HEXA FGD4 PYGB EEF2K SESN1 MAP3K12 PER2 PCCB KCNG4 PPP1R3G FBLN2 SEC63 NPAS3 ABCD2 PGGT1B FDX1 ACYP2 KLF4 HEPH SIL1 CTSC ITGB8 CNN3 WDR26 ANGPT1 PTPN2 BMPR1B COTL1 SSBP1 CLYBL HIPK1 LMCD1 CTBP2 NRXN2 FAM32A SDHA LRRC23 ALDH16A1 RIN2 SOCS3 ITGB5 GM2A CTDSP2 ABHD10 GRID2 A2M GSTO2 FNDC4 ACAD11 SLC12A4 EPS15 DECR1 COX10 CTSD EFEMP1 ITGA7 HAPLN3 DNER GGH BLVRB PHYHD1 DCTD LAMB2 CBX5 RHBDF1 ATP5F1C VHLL CCDC18 IL18 DKK3 IDS P4HA3 EHD2 FOSB PHKA1 EPC1 NHSL1 ABCA1 SUCLG2 BTBD7 FGFR1 SLC23A2 PIAS3 RAB34 PIR MYOC TSPO NDRG2 TCF7L1 SLC27A1 AIFM3 RIC3 MAMDC2 ZFAND1 PTGER4 PACSIN3 ESPL1 DLD ANAPC10 CTDSP1 SOX21 ADK MFAP3 PWWP3B HIF3A P4HA1 BBOX1 LRTM2 KCNN2 DPH5 DNAI4 CTDSPL SUFU TMEM109 CACHD1 NFIC SORL1 THUMPD2 CAV2 BCAP29 FGFR2 CAMK2D PAQR8 PRRX2 ARHGEF4 FKBP14 P2RX7 SALL1 MEST HES5 DOLK SCRN2 GPT CUEDC1 SQSTM1 CBFB IDH3B MAP2K6 MRPL13 CRTAP CTSF TFCP2L1 PEX11A CEBPA KCTD5 RBP1 TNFSF12 PROS1 NFIB NIPA2 ABCD4 GLI2 CIDEB VEGFC STOM DAB2 GUSB MYH11 GHITM DBP RHOC OCRL ANKRD40 MAOB TEF EPHX1 CKLF SLC35F5 NUDT9 NOL4 ARL6IP6 RGS20 B4GALT7 PTDSS2 RETSAT KCNIP1 TMEM38B PMM1 LRIG1 CHCHD2 PLA2G3 KCTD7 CD151 POLG FDXR FBXO4 DPP8 LRRK2 OTX2 HSPB8 SLC7A10 MMD MERTK KLF2 BMP7 G0S2 HTRA1 PPP4R3A CXCL14 SLC7A2 COQ9 CD302 FRRS1 TTF2 NUDT19 OGT FXR1 SDHC SPIRE1 RIPK1 RAB22A SOX2 PAX6 SP1 CCDC85A FAM20A RFXANK PPP2R5A KIAA0040 RABEP1 TMC7 NFIX HPS1 EPS8 ABHD6 HRH1 SLC3A2 SLC25A29 RHBDD1 ACTA2 SPAG9 PPM1B FKBP10 SERPINF1 TIFA HS2ST1 NUDT12 NFS1 TJP2 HSPA5 SPRED2 PRODH SLC12A7 PFKM ARHGEF17 FCGRT LRP10 CRIP1 FKBP7 USP24 RECK DPF3 PTS PIPOX PDP2 MRPL22 DAPP1 AFG1L TMCC1 KIF1B SMO LRATD1 CLBA1 ECHS1 NBN CKAP5 PHYHIPL ITGB1BP1 LACTB DHX33 TMEM135 MR1 ZEB1 KLF12 TMEM100 PXMP2 PLAGL1 CMYA5 CTSB BACE1 HECTD2 PIGH CLIP4 BPHL NUSAP1 PARP9 ETV4 LRBA PIGS ADAMTS9 RAB21 AQP4 ENTPD1 KLHL5 PTAR1 SLC31A1 MEIS2 LAIR1 AGPAT5 MYH14 MORN2 ADAM17 KCNE5 ELOVL2 LZIC JAM2 AAK1 BCL9L PLOD2 ING3 EEA1 RPP14 FCHO2 PRDX4 LONP2 VNN1 ARHGAP21 TRPS1 PHF21A FBLN1 ABAT CHST2 MANBA CHCHD3 PLD2 DHRS3 DEXI ARHGAP26 SLC25A18 MMD2 JAK1 MKLN1 GPT2 STAT5A DHRS4 GJB6 ENDOG RARRES2 MMUT C4B GDPD2 MFGE8 ZBTB41 HADH H2AZ2 SASH1 CHD1L OSBPL9 PPM1K LSM6 KYAT1 KCNJ10 SLC20A2 PFN4 DISP3 FAM20C IDE HSDL2 RNF6 ATF1 TOR2A MPST NQO2 BCAN CIAO2A LMNA OTX1 PACRG AZIN1 KREMEN1 GSTM3 TM7SF2 PIGO GBP6 DMRT3 ELOVL5 NAA80 MAGI2 GPLD1 PAPSS2 CACNG8 MLC1 VGLL4 ZFP28 ABHD3 SCPEP1 DAZAP2 SELENBP1 CNTF TOM1L1 SLC25A23 DNAJC19 BTBD1 PER1 TRIM37 TRPT1 CBR4 FABP7 CAMK2G ANTXR2 ZFP36L2 MFHAS1 PGM3 CHIC2 CMTM6 NME7 ID2 PCGF5 TMOD3 ANGPTL4 ATF3 SLC44A2 HMGN1 DNAJC3 NMNAT1 SAP30 DTNA THBS4 CRYZ APH1B TMEM47 ACBD5 TRIP6 ZNF775 EGR1 POLDIP2 HSPA2 ADORA2B UGT1A8 MFN1 SLC14A2 HIVEP3 F5 ASB13 NFATC1 EVI5 HIVEP1 PTPRT FGFRL1 CYP20A1 PDZD11 HMGB1 DDAH2 SPARCL1 MSN MTMR11 BTG1 SMAD4 VEGFB HES1 GRK3 DDB2 SSR1 ABHD4 CPNE3 CCDC80 UBE2F TRIM21 CEBPB TIMP4 SLC33A1 MMACHC PLEKHO1 FZD8 DDO PSD2 CCDC102A ZBTB7C RAB35 ETAA1 S100A1 AK2 NEDD9 VPS13D MXI1 ANXA5 ACAT2 PDGFRB INTS8 FUT9 EXTL3 NEK6 TOB2 ADRA2A MAGED2 PTPRF TMTC3 TTYH3 HSD17B11 GPR19 SLC30A6 FUCA2 TEX9 COMT PPT1 SUMF2 ATP1A2 SPR KBTBD11 CNNM3 MID1 TMCO1 RNF149 ZAP70 FZD4 ADD3 SMPDL3A NRXN1 EFEMP2 OTUD1 NDUFA12 NAT8 LGI4 FRMPD1 CASP6 VPS54 SKAP2 VTI1A OSMR COX11 CHSY1 PLPP1 DMRTA2 CNOT10 CEP192 CYBRD1 WWTR1 CNIH4 RAB13 KALRN KRT10 L2HGDH TM9SF2 ARHGAP18 TTC19 CCN1 KRCC1 POMT1 DIO2 ACSL3 DDIT4 SAMD9L SCP2 PDLIM5 SETD5 TLE1 CRTC3 PLSCR2 C5orf63 CDH2 HSD17B4 RRAGD GREB1 MT3 CMTM3 ITM2C ARRB1 GPC6 NUP37 LMAN1 STT3B HBEGF COQ8B SLC29A2 RUFY3 TMEM164 TSPAN12 TMIE ATE1 TAF13 SPAG1 SLC1A4 PTX3 BAG3 RGS12 LIMS1 PPIL6 TMED5 GLB1L BBS2 NLN EPHA5 FAHD2B APOE CRY2 SDCBP CDC42EP4 INVS QKI KLF9 ME1 CSRP1 ADAMTS5 PFKFB4 EGFL6 SDC4 DOCK11 IL33 SOCS4 SGPL1 NPL PKD2 FBF1 GLS RCBTB2 AFF1 FAM117A KLHL25 ARRDC3 LMBRD1 IFRD1 GULP1 ADCYAP1R1 ITPKB TIPARP GBP7 TTYH1 USP1 CCDC8 PURB FREM2 PRKD3 IQGAP1 NUPR1 CYB5R3 AASS ABCC4 CTNND2 HDDC3 MRPS14 DOCK7 COPZ2 SLC19A2 PHPT1 IPO8 NEK7 RNF182 AMPD2 CPT1A EIF5 GDF15 ECHDC2 NUMA1 ADRB1 CCND1 ZBED3 NCAN TLCD5 IVD CCPG1 CPNE2 TSC22D4 ARSK F3 PSMC3IP TTC28 METTL5 PLXNB2 DMP1 DOCK1 PER3 CCND2 RHCG SESN3 UGDH CUTC RNF103 RLBP1 FSTL1 EDNRA BRD8 TOX DBI LRRC2 DYRK1A E2F6 EPHX2 HSD3B7 PAFAH2 PDE8B TNC WNT7B SMPD2 KCNIP3 AMOTL1 MXD4 BCL10 DHX40 HBP1 CLDN10 S100A6 ITIH3 COG2 SYNE1 WEE1 STARD6 SNRK PRRX1 TTC14 PPP3R2 LUC7L2 APH1A LIN52 IFT57 AOX1 NDE1 HDDC2 RBBP9 NR1D2 RB1 PRDM16 AGT GRHL1 ASB8 SLC39A11 ELK3 RAMP1 FARP2 SLC39A1 ALDH6A1 FXN ITIH5 DGKB MTHFD1 NEK9 SEC14L1 UBIAD1 MYC TPH2 GAS2L1 NADK ETFDH HELB LGR6 PANK1 HEXIM1 ELP4 YES1 PCDH10 CCDC90B ACP6 CWF19L2 ESRRA MYO6 HDHD5 SNCAIP NUP98 GABRA2 BCL6 EIF4EBP1 ID1 SUZ12 NLRX1 ROM1 KCNJ16 GJA1 GNS CIDEA BTG2 GNA13 TMEM33 B4GALT4 VAMP5 SLC36A2 SCARA3 PTPN21 NT5DC1 ANKRD6 SYDE1 CCNB1 PANK2 TMEM106C GRM3 CTSO CD247 CPE TCN2 ASRGL1 MMP14 SMC4 GCAT NTSR2 SMOX HMGCS1 NUDT3 PIGM MRPL35 NQO1 APLN MYL9 RBL1 B3GALT1 HUS1 GABPA PMPCB SLC25A34 SALL2 IGSF11 PLEKHG2 RYK PDPR SMPDL3B CTTN CRAT SNTA1 CAP2 FAM156B TRAK1 ZFP91 ASPH SLC13A3 GALC LMAN2 SLC35D1 COL23A1 ETFA FADS6 CAPN2 STK17B CLN6 ZIC2 TSC22D3 ANKRD16 OAF GALNT1 PEX13 DPP7 BCR MAGI3 XPR1 PPP1R15B TOP1 SERPINB9 ACO1 TCF25 IMPA2 ABHD13 SLC25A5 HEY2 PKN2 FGFR3 QPCTL WWC1 TRMT11 NR4A1 KIF11 NIPSNAP2 ITPKC GLUD2 H2AJ AHR METRNL CHPT1 HPX ASH1L PYGM ALKBH7 SSR3 CCDC13 C1QTNF6 RDH10 DHRS1 MICALL2 TNFAIP1 IL13RA1 GCDH SPRY2 TMEM44 MTM1 PDHA1 SON SFXN5 COL16A1 ASF1A NECTIN3 SLC6A1 CD44 PPOX B2M EIF4EBP2 GALM CFAP119 ASAH1 KIDINS220 PLXNC1 DCHS1 DNAJB9 PTPRA GJB2 GHDC SPRY4 SNPH CCDC34 PRKD1 VCAM1 POC1B-GALNT4 ALS2CL FZD9 ECHDC1 ATP13A4 CYBA ARHGAP27 FARS2 CBS SPPL2A SOD1 SCRG1 NIP7 POU3F3 PRDX1 GPR173 CXCL1 PRDM5 HGF FXYD1 RRBP1 FUCA1 CHIC1 PRNP ASPM ARX DDAH1 IQGAP3 PNPLA2 ANKRD29 SARDH STAT5B SLC25A33 GABRB1 TNS1 PRDX6 MAFF RGMA ZNF106 LGR4 CAPN3 HMGCS2 KLHL32 GEM HLF RORA PAQR4 ACOX1 CLPB CRLF3 JUNB ZEB2 PDK2 RBL2 MCCC2 MID1IP1 NRP2 USP19 WRNIP1 PYCR3 PNKD TRAF7 ENO1 PLCB3 MTREX ALG3 APCDD1 GABBR1 CCDC51 VCL SERPINH1 OSGIN2 DHRS7 TRA2A LRPAP1 FARP1 SFXN1 TOM1 RAB11B POGLUT3 MYO10 NXN ART3 EIF4G3 FAM120C RHOBTB2 IRGM NR2F1 CNNM2 GNAI2 FIP1L1 PSAP RAB30 OSGEPL1 RXRA SLC22A4 TMED10 SMAD5 SUPV3L1 MED12 SKP2 TLR3 CADM1 WNK2 LONRF3 UTRN GPRC5B TXNDC9 POLR3H ASB6 ARHGEF12 ELMO2 TMEM144 SMPD4 GHR SLC43A3 SPRED1 LTBP1 MAOA CYP2J2 MRAS FMN2 NR1D1 SLC12A9 DTX3L RGS7 AMFR CPEB3 TK1 RHPN1 RPA1 ITM2B MEIS1
Column: ncomms10717-s5.xlsx-Astrocytes_Cahoy-Description
Caption: Supplementary Data 4Tables for all neural cell type marker gene sets tested for enrichment of sex-differential expression

Genes (1954): NIPSNAP2 EIF4EBP2 TGDS LONRF3 PPP1R3D LRP8 HIF3A TOB2 USP54 HCFC2 STAT5A FGFRL1 AZIN1 NOL4 ARID5A P2RX7 RORB VEGFB KBTBD11 MCM3 RGL3 FGFBP3 SSR1 SLC30A5 PLXNC1 PTPN2 NUP98 KRT10 RBP1 PRKRA D2HGDH EGFR POGLUT3 CIB1 LRPAP1 ADAMTS1 EMP1 ACAD11 PSMC3IP MMD DHRS4 MRPL13 LMAN1 ABCD2 ENDOG LPIN1 DBI MICALL2 PFKM MYH14 FZD2 GBE1 IFT54 STXBP4 CPT1A GPD2 GRIN3A PTTG1IP MTMR11 RBL1 HDDC2 MYOM3 MERTK GLIS2 CDK5RAP2 ARRB1 CLTC SLC25A23 KCTD6 FBXL3 ALS2CL BCAP29 AK2 IRAK2 MORN2 ELOVL2 HEXA PDLIM5 NFKBIZ VANGL2 LMBRD1 RHPN1 ABCD4 PAQR3 ECE2 LIX1 MGST1 PTGFRN NEK1 ADAM17 PPP1R3C CKAP5 FCGRT IRGM CNNM3 MCCC1 ANXA6 CBR3 PTS HMGCS1 VCAM1 RBPMS2 CROT RDH5 GPM6A PEX7 DYNLRB2 VIT ATP13A4 COL5A2 DZIP1L EPAS1 BCL6 MXRA8 MAPK12 F5 PPP2R2B SAP30 STK38L NR4A1 STARD6 CIDEA TTLL11 MTM1 ARHGAP11B GRK3 AGPAT5 TIFA H2BC11 SERPINB9 SRGAP3 CYBRD1 PIGO TMEM44 PTEN ITM2B HMGB2 TMED10 CCL21 CTNNA1 RORA MDK RAB35 QKI MID1IP1 S100A16 SLC44A2 MFNG ALDH16A1 TMCC1 USP24 HYAL1 LTBP1 SRC KCMF1 SLC20A1 PARVA ABHD14B RRS1 SLC25A16 DISP3 ETFA COQ10B METRN TMEM115 HHATL CAPN2 LFNG BCAR3 ETAA1 SLC30A10 AMHR2 PANK1 SIL1 ABCB1 DISP1 HIVEP3 CASKIN1 SLCO1C1 SWAP70 MCC GLS PPARGC1A XPOT RFX4 CDC25B MRPL28 VPS54 GOLGA1 ADCY2 GDPD2 COL4A4 FBXO3 COL4A5 S100A1 SMPD2 ACO1 THBS4 SLC12A9 RSPO3 ITIH3 ISCU GPD1 GBP7 SDCBP ARHGAP26 FZD9 STAG1 NMI KIDINS220 IFT57 ANKRD16 OTX1 RPA2 TUBB6 SKI CABLES1 PDE4B ACTB LRBA ACOT6 KIF1B AIFM1 TAX1BP1 MCM4 PURA TRIM47 FAM20A DEXI DNMBP ST6GALNAC4 IFITM2 CHIC2 EXOSC3 AQP11 FADS2 ALPL IQCE TMEM168 BCL9L TRA2A HMG20B PPIG GNS NCAM1 POMT2 SMARCD2 TSC22D4 HSD17B11 TMEM106C EFHD2 LHFPL6 AKNA SLC1A4 SOCS3 EEA1 TAPBP PRRX1 FGFR2 C1QTNF5 THAP12 HSD11B1 METTL26 TOM1L1 DBT DHCR7 ATAD2 HSDL2 GUSB MAGI1 NOTCH1 ADRA1A TAGLN3 SPAG5 PLD2 DECR1 ALDH1A1 ARHGEF4 PIGH STARD8 DLD PRNP ITGA7 DDIT4L FMC1-LUC7L2 FOS ABHD3 TMEM51 PFKFB4 SLC30A6 PTPN21 NPL HDAC4 MTFR1 SNAPC2 MLC1 LRP1 PIGG ANKS3 ZSWIM6 PTPN13 SCRN2 MACF1 HACL1 CHD1 TNS1 MEIS2 SMC4 TLR3 FGF1 RGS7 POU3F2 MAP3K1 CHST7 SOD3 TM2D3 TEF SOCS4 SLC39A1 TPCN1 FBXO30 DDAH1 NT5DC1 STK17B SLC39A14 KCTD7 FXN MAOB SLC20A2 IDH2 LGI4 INHBB GEMIN8 FRMPD1 GCSH SORCS2 ADRB1 IDE AIFM3 FIP1L1 TMEM176B DMD CDC50A SLC39A12 TTPA B3GALT1 ELMO2 INSR SNX5 PDGFRL MAT2A RAB13 RSBN1 SRR FADS6 DAPP1 LRRC8A HEPH TCF25 PDGFC ST6GAL1 TLCD5 RHOBTB2 CLBA1 FUCA1 POC1B-GALNT4 TRPM3 GPR137B CYB5R3 ETFDH TMEM100 CAVIN3 TRPM7 TLCD4 IQGAP3 PXDN MID1 NSDHL ISCA2 KLF12 CLDN12 PDPR SLC4A4 DCHS1 RAB5A SPRY2 CPNE2 RREB1 KCTD1 NOTCH3 USP1 CTTN MAOA PPFIA1 ALDOC HBEGF RAB22A CDH2 NGEF PDPN CCDC90B GPSM2 LSAMP KCNK1 IL17RD ASF1A ANXA5 AOX1 CSPP1 MPST NPEPL1 TCN2 INTU TRIB2 PLAGL1 TJP1 SEC14L1 HSPA4L CCND3 OTX2 ASPH PRDX4 ASAH1 NFE2L2 SLC14A1 ARL6IP6 VIM ETV4 LAMB2 STAT5B CLMN QPCTL ADK ALDH4A1 PIGV PRKCD SERPINH1 RBL2 FBLN2 NDRG2 RFC1 PFN4 CD63 BMPER CDC42BPG DDO NCAPD2 MEF2D SPPL2A MAP3K12 PSD2 CAD PKD1 ABCD3 DYNC2LI1 SLC31A1 ADORA2B RAB30 GAS2L1 MANSC1 NHERF1 OLFML1 PLCD4 DIO2 CD302 GNAI2 GCDH TMEM129 RRBP1 USP19 CCDC13 ZNF775 BCR SPSB4 PLCE1 PDP2 RDH10 ZHX3 TTC12 SOX9 NUDT12 MYC CHST10 SLC35B4 MCCC2 LNPEP ABHD6 PTX3 SLC36A2 TMEM106B CNTFR ABAT SNPH CYP2J2 CCDC50 SPIN1 CRY1 PHKG1 TBC1D12 RGS1 SMPD4 NFIC TECTB MMACHC DHRS1 KLF3 S100A6 WEE1 SH3BGRL MFSD11 RPA1 SSR3 PAIP1 PPP2R5A ING3 ARHGEF12 MAPK4 ZFP36 TLCD1 RARRES2 MGAT5 TGIF2 KLHL5 RIC3 CBFB CHRDL1 CLASP2 EVI5 FDX1 LIMD1 HPX AHR PPIC ARX FOSB SGPL1 RNH1 PDZD11 ALG3 ACSS1 NUDT19 ZBTB41 PPTC7 ID3 TEX2 FGFR1 GLUD2 MFAP3L TPP1 DENND4C CBR4 RIMS4 RB1 FADS1 OTUD1 CCDC3 SUFU ARRDC3 B4GALT7 C2 PRDX1 THRSP ARHGAP12 ARHGAP5 CCDC102A ESRRA PRDX6 EYA1 MIER1 SMO GPAM TMEM164 OXNAD1 FMO1 AMPD2 N4BP2 LPP RDH14 DUSP6 C4B TTC32 SLC12A7 HSPB8 C1QTNF6 P4HA3 GLO1 MXD4 OSMR GLB1L NR2F1 ZFP36L2 BTBD7 NEK8 LDHB CTSO POU3F4 SPARC RASA3 MXI1 DERL2 TRDMT1 CAMK2G TRPT1 TRMT11 ABHD4 SERPINE2 PKN2 GNAO1 ALKBH7 HSD3B7 AMOT CPEB4 FMO5 GPR173 MMD2 RNASE10 ZFP91 GRINA FBXO2 SPECC1 PDE8B HIPK1 LOXL3 SLC25A5 TNC IFRD1 TSPAN12 VNN1 SELENBP1 E2F5 COQ8B SFXN2 PLOD2 MSN PTPRG UBE2L3 TGFB2 BAG3 NQO2 CNNM2 CHST2 ABCC4 RAB43 EMX2 L2HGDH TMEM47 EPHX2 CEP350 MR1 SLC43A3 DDIT3 GABRA2 CHD1L DNAJC19 CAV2 PEX13 MYH11 SLC13A3 PANK2 HES1 EMID1 GABPA DET1 NMB UGP2 MAGED2 PROCR PPP4R3A SLC2A10 DMRTA2 HADHB DLGAP1 NT5C2 JUN RILP PALLD EPHB3 CDC42SE1 AMIGO2 JUNB FBXO4 SLC7A11 HSD17B10 ACAT2 SAMD14 TM9SF2 HTRA1 ITPKC MAPRE2 HIBADH C5orf63 SDC2 ELK3 NCOA1 SLC7A2 PYGL LIN52 IGSF11 PLCB3 UPP1 APPL2 DSN1 PTPRF VHLL WIPI1 GPT CD14 TRIM9 LMCD1 VCL POLDIP2 TDRD3 CEBPA LMNA VAMP5 GPX7 IGFBP2 ATP1B2 FUCA2 TPX2 PYGM TPRKB NUDT6 ATAD3C DPP7 PPM1M NRP1 STK40 CEBPB DHRS3 LIX1L DHDH SLU7 CCDC6 ECHDC2 PHKA1 ATF3 SFMBT2 GNPDA2 SP1 KIF2C ASPNAT MFN1 LRP4 MEIS1 CPT2 AMMECR1L WWC1 GLDC ZIC2 AMIGO1 COG2 CD44 ZEB1 TMEM109 CAMK2D SLC2A12 ZBED3 SOX2 CCNB1 NR1D1 ID1 POLG SYNPO2 UTRN PAFAH2 FCSK GALC FGD6 RNF139 MRPS14 CS ASPM TNFRSF1A NADK CRAT ACTA2 KLHL24 PSAT1 TTYH1 PFAS SNRK CWF19L2 SLC39A11 FUT9 LRTM2 CNIH4 FZD7 QSER1 NTRK3 DOCK11 DPF3 DENND10 B2M EPC1 ART3 XRCC5 GPR19 OSBPL9 EGLN3 CHST1 RNF121 ATP6V0E1 FJX1 TTC19 AXL BBS2 CTBP2 SMPDL3A PTGS1 KCNJ10 LGALS1 ASRGL1 SSBP1 ZMPSTE24 USP53 GPT2 GADD45G CAPN7 BCL10 STT3B ADAMTS6 FXYD1 ALDH1L1 AQP9 PBX1 SLC2A8 TMEM43 DHTKD1 ATP5F1C NEDD9 WDR26 FARP2 ITGB1BP1 ST3GAL4 KCNJ16 GLIS3 COX11 GFAP VASN AIFM2 CXCL1 PIGM CRIP2 UNC13C IDH3B TMC7 NFIX RAP2B SPR PMPCB FDXR PHYHD1 DHX40 KYAT3 LYPD6 FZD4 RO60 TNFSF12 SOAT1 METTL9 POLR3H CACHD1 NFKBIA NBEAL1 CUEDC1 FAM32A WWC2 LGR6 WNT7B SCG3 GNG5 SALL1 PXMP4 ASB6 CPNE1 SOX21 RLBP1 RNF182 TXNDC9 RIDA CFAP119 MRPS6 DDR2 FDFT1 PHF21A RHOJ HECTD2 TNFRSF19 GNA13 SDC4 FNBP1 IL33 TSPAN33 PDGFD LACTB NRXN1 A2M NSUN4 FMO2 REPIN1 ZC3H6 ENTPD2 ACP6 APOE DHRS7 TRAF3 CDC42EP4 BLVRB ALDH6A1 LCAT NR3C2 PAICS TOP1 PPP3R2 MFHAS1 NTRK2 PTER RIN2 CD164 XPR1 SLC25A33 AGTRAP NRP2 ATE1 SREBF1 UGT1A8 TMCO1 GALM SLC25A34 DOCK1 APCDD1 PARP9 RIPK1 SCPEP1 GOLPH3 AFF1 RASA2 ARHGAP21 ENTPD1 TRIP6 COL16A1 SORBS1 FKBP14 TFCP2L1 IGFBP5 PRC1 KCNIP1 BMAL1 CMTM6 LRIG1 TTC8 IPO8 BAALC ARHGAP27 MSI2 SREBF2 MKLN1 KLF2 LRP10 WWTR1 SLC25A42 FSTL1 AAK1 KCND1 IL6ST HMGB1 CASP6 CMYA5 PTPN12 SLC35F5 SKP2 ABHD11 TPH2 VAV3 HSPB6 CKB ESPL1 HSPA2 ACSBG1 TLE1 SLC26A6 CNTNAP2 APH1B WNT7A TCF4 PTPRZ1 NUF2 PPP1R1A SESN1 TAF13 SBNO2 PRODH FAM120C OAF B4GALT1 NGLY1 VPS26C PRKD1 ERBB2 DCTD FAM117A PEX3 NNT TRIM21 ZHX1 NLRX1 FNDC4 ELF5 MAGEH1 ACAA2 CPE CCDC80 HDHD5 COQ9 H2AZ2 MBOAT2 NDUFS4 ARMC9 PLPP1 MED12 SALL3 NXN HIVEP1 SUCLG2 BCKDHA ALAS1 NUSAP1 ZNRF3 CCDC122 MYOC ATF1 RETSAT PDHA1 PXMP2 GHR PACSIN3 PTPN9 CCNQ NTSR2 CD151 CTNND1 DPY19L3 TMEM33 GDF15 NEK6 SPIRE1 CFLAR AK3 PIAS1 ACOX1 COPZ2 IDS TMOD3 SYNE1 LAP3 RRAGD LHX2 KLF15 LIME1 RBBP9 TNFAIP1 AGPAT3 PRELP NFIA ATF5 GJB6 MMUT CYP1B1 TXN2 ANKRD29 FABP5 PCK2 ACADVL CEP192 VTI1A CREG1 GSTZ1 ECHS1 DENND1A UGDH SFXN1 DNER KCNN2 GHITM DAG1 SERPINF1 SEMA4A CLPB SEMA4B THUMPD2 PINK1 CLCC1 ZBTB7C NDUFA12 DTNA ZBTB20 MRO IFNAR1 ELAVL1 DENND2A RASL10B DMP1 OCRL TMED5 RECK CLPX GAS1 PARP3 DKK3 EYA4 PTPRT MDFIC TRIM37 HS2ST1 ATG7 GSTO2 C3orf38 DNAI4 ABHD10 GRM3 PNKD SEMA6D SUMF1 CYP7B1 PER2 BACE1 FCHO2 PSMF1 POMT1 SLC7A10 PTN EML3 YAP1 CLN6 RHCG TMIE EGR1 TMEM41B JAM2 NCAN SPEG SFXN5 SLC37A2 AS3MT EPHX1 APOC3 AMFR GRTP1 RNF180 SLC25A29 KCTD15 AP1S2 CTSC GNG12 DOLK SPAG1 PPARA CIAO2A FUNDC2 ACOT11 PSAP DHX35 PGM1 TBC1D2B PFKFB3 M6PR SLC1A2 SMPDL3B SLC25A18 EVC CTNND2 MEGF10 NFIB POLE4 SAP30L SNED1 DMRT3 SLC19A2 KALRN DDB2 WRNIP1 LRCH3 PPP1R15B METTL5 PMM1 HELB BFAR NPEPPS EVC2 CHST11 CHD9 FNDC3B KCNIP3 SLC23A2 CACNB1 SASH1 NSMAF FAT1 ACADL TIMP4 CSRP1 PDK4 RXRA PLXNB1 PPIL6 LYPLA1 RTP4 SPRED1 APH1A ABHD8 SMPD1 ASH1L STOM EFEMP1 HES5 HADH HMGCL PROS1 SH3PXD2B HSPA8 ACSL6 MTHFD1 INTS8 RCN2 DDAH2 FRRS1 FARP1 ANP32E SIAE PNPLA7 CHCHD2 RCBTB2 SP5 FAM156B ZAP70 IMPA2 PELI2 ZFAND3 ANK2 PDLIM4 GREB1 LUZP1 EIF4G3 TOR2A NME7 KLHL32 TSPO TOX SLC39A13 P4HA1 PLEKHA3 EPS8 H2AJ SGIP1 ACP2 NAT8 SNTA1 FBF1 MRPS35 HAPLN3 MRAS FOLH1 PLA2G3 YES1 ALCAM RYK COTL1 TJP2 CTSZ CTH EMP2 TGFB3 TMEM176A GPC6 ESCO1 ARHGEF17 EPHA5 CCND1 DNAJB9 RFXANK PIPOX MYL9 VEGFC NUDT3 CCDC25 MSRB2 RGS20 LONP2 DERL1 PTPRA TIMP3 FZD1 NDE1 PCDH20 NUDT9 CELSR1 ME1 NUMB ABCA1 CLIC1 DHX33 NIP7 CKAP4 AGT HRH1 RGS12 GLUL MAP2K6 EIF5 KCNK2 MAPKAPK3 VAMP8 SLC15A2 AFG1L ARSA PIAS3 ARSK TPBG CPEB3 SDHA LAMA2 TBCEL RSPO1 CCPG1 F2R ADAMTS9 BMP2K ITGA6 HEY1 ACADM ANTXR1 FMN2 KCNG4 B4GALT4 WNK2 LIMS1 KCNU1 CADM1 GRHL1 HEY2 HPS1 SNCAIP LASP1 HEYL IL13RA1 ELOVL5 CRYZ TNIK EEF2K PAPSS2 CLU RPP14 DLG5 ACOT1 LDLR TSC22D3 HSPA5 CD320 ANXA2 RAPGEF3 SKAP2 RUFY3 PGGT1B FGD4 HGF HAPLN1 TTC14 ERN1 KIFC3 GPRC5B PLEKHG2 DDHD1 CRTC3 NBN ENO1 PPP4R3B PLSCR2 NT5DC2 CLCN2 MYO10 DAB1 GSR LRRK2 BOC NFATC1 SUCLG1 CTSF MANBA RDM1 PCBD2 CMTM3 PPM1K CPNE3 G0S2 ITGAV MTREX KCTD5 VAMP4 MFAP3 NIPA2 HLF COL23A1 CUTC BTD GABRA4 MAFF ARMC8 ANAPC10 AHCYL1 CAP2 PYCR3 FHL1 GLI2 ACAD8 OSGIN2 SLC22A4 USP2 RRM2 GPC5 GABBR1 DRP2 POFUT1 SERPINF2 RFTN2 GEM PARP12 PRKAG1 PER3 MAGI2 PAQR4 MRPL22 CLDN10 TMEM185A PPM1B EXTL3 PGM2 SON ALDH7A1 BMPR1A TEX9 ITM2C ACSL3 GRAMD1C SCRG1 EFEMP2 ANKRD40 RWDD4 NLN INCA1 HDAC8 RAB34 ATP2A2 LACTB2 STARD5 PRELID3A SLC1A3 AMPD3 DUSP11 CTDSP2 SORL1 ABCB9 SLC3A2 PLEKHF2 NDP NUMA1 PIP4P2 MAGI3 POU3F3 FKBP10 ST3GAL2 LAPTM4A GCAT MTX3 GLI3 RNF6 CTSB SMOX LZIC PLXNB2 RSAD2 CRISPLD2 SOD2 ST6GALNAC5 E2F6 LGR4 GJB2 VPS13D PCGF5 DGCR6L GPR37L1 ELN ENAH MFSD1 SQSTM1 TRAF7 OSGEPL1 NHSL1 PMP22 CCDC18 GHDC MAPKAP1 ACBD5 IL18 KRCC1 SFRP1 PSPH NRXN2 DAAM2 MGLL LAIR1 CTNS TST CACNG8 CDC14A LYN POFUT2 P4HA2 NR2E1 BCL2 CYBA PAG1 CIT MAMDC2 TNPO1 ITPKB PPOX SESN3 PBXIP1 GBP6 RAMP1 CRY2 CHIC1 DPP8 LXN PAX6 CCDC8 CNOT10 CCDC51 PLCG1 KLF4 DAZAP2 SUZ12 ZFAND1 BCKDHB KLHL25 ADAMTS5 TIPARP GJA1 ANTXR2 HIBCH ADCYAP1R1 CTNNBIP1 ZDHHC18 ADRA2A ARHGEF19 FZD8 HEPACAM CTDSPL ETFB CLYBL CTBS ADHFE1 SGCB TCF3 ASB13 RHBDD1 EDNRA PGGHG FAM20C CSDC2 ADD3 SACM1L SARDH CRTAP CEP63 ECHDC1 CBX5 EPDR1 BMP7 CCDC85A AMOTL1 CDKN1B PURB PCCB CYP20A1 S100A4 AP3S1 NPAS3 IDH3G LYSMD2 TICAM1 OAT NEO1 SLC27A1 POU2F1 CAT DOCK7 TFAP2C DAB2 AXIN2 PROCA1 DNAJC3 CDH10 UBIAD1 PLA2G7 DCXR TEAD2 ZNF106 CYFIP1 IMPACT TK1 MAN2A2 ITSN1 PDK2 AKT2 CNN3 FBLN1 FAM120A PHYHIPL ASB8 LTBP3 PEX11A GPR146 SALL2 PITRM1 NUP93 PLPP4 EIF4EBP1 NQO1 PLEKHO1 PHYH TACC3 NECTIN3 GRN BTG2 GRAMD2B PNPLA8 PDCD4 TPST2 GSTK1 SMAD5 CDH4 AQR SMC5 TTYH3 PGM3 PTAR1 FBXO44 DBP DRC8 FARS2 CLIP4 PHGDH PCMTD1 SPARCL1 AQP4 PAQR7 NR1D2 TNFAIP2 PDE9A ABCA5 TOR1AIP1 KLF9 SCD TATDN3 IGSF1 TMEM135 ITGB5 CHPT1 H3C15 FOXRED2 TRIOBP GPC4 MEST IVD CCN1 MMP14 SLC30A7 IARS2 ZBTB37 EPS15 IRF3 ID4 JAK1 EDNRB TANK CXCL14 NCOR1 ITPRID2 KREMEN1 AASS UTP6 ID2 LAMP2 PWWP3B RHOC TPMT CCDC127 PRRX2 NEK9 SLC49A4 SLC6A11 OPLAH PCCA COX10 PAQR8 GPM6B FNDC5 RHBDF1 FGFR3 PYGB FBXL4 ZFYVE21 PLN MIB1 IER2 VGLL4 COMT NFS1 RSU1 ADCY8 ATP1A2 NAGA KYAT1 ALDH5A1 NUP37 NAT1 NXT2 RNF103 KIF11 CHSY1 CGRRF1 CCDC34 EHD2 LRRC2 SLC25A20 TAGLN TOR1AIP2 SLC41A1 PTDSS2 SLC6A1 SIRT3 FAHD2B ST13 CD38 ANGPT1 KIAA0040 STAT3 PRDM16 MT3 TTF2 SELENOP RABEP1 DBX2 TRAK1 TLR6 CDKN2C PRDM5 MID2 PCDH10 PER1 HDDC3 SKIC8 ANKRD6 ABR TMEM161B GRID2 CKLF ISLR SPRY4 POR DPH5 PON2 PTGER4 TAFA5 TRPS1 DENND2B SDSL GULP1 MED25 DYRK1A DDT KIF1C LMAN2 MYRIP NMNAT1 NMT2 CCNL1 KCNE5 BTG1 ITIH5 CRLF3 GPLD1 CD247 PEX16 ZFP36L1 SUPV3L1 LOXL1 PHKB FXR1 TMTC3 WSB1 MRPL35 TTC23 PIK3CA INVS NPC1 TM7SF2 GSTM3 NPR2 DGKB TOM1 TMEM144 LTBR LSM6 NEK7 SOD1 SYDE1 PITPNC1 ELP4 DDIT4 TMPO HMGN1 SPAG9 BCAN TMEM38B IFNGR1 CNTF RAB11B LYRM4 ABI1 ETFRF1 NR3C1 SEC14L2 OSGEP RBM20 SLC14A2 TXNIP LRATD1 CTDSP1 BCL2L13 MFGE8 SLC13A5 CRIP1 ZEB2 GABRG1 GRIN2C AGL EGFL6 PLXDC2 GM2A CAPN3 CCND2 USP40 CDC73 FKBP7 F3 PNPLA2 SUMF2 SMAD4 SCARA3 DTX1 MICAL1 ETV5 PPT1 NUPR1 BMPR1B PRKD3 SDF2 SPRED2 SAMD9L AGA SEC63 SLC33A1 SOX5 SULT1A3 PDGFRB HEXIM1 APLN UBE2F TTC28 PHPT1 CIDEB CSPG5 ACADSB GCA SYT12 CHCHD3 FREM2 ABHD13 MANEA PLPP3 DUSP1 HBP1 CBS FABP7 DGAT1 BPHL METRNL HSD17B4 BTBD1 DTX3L SUOX LRRC23 GGH IQGAP1 TRAM1 PIGS RHOQ BBOX1 STK38 GABRB1 GDF10 SETD5 TOR3A SLC12A4 SDHC IRF1 ACYP2 KCTD14 ANGPTL4 RGMA ITGB8 GALNT1 IRF2BP2 RUNDC1 TULP3 PKD2 ARHGAP18 ROM1 TNFAIP8 RAB21 TBL1Y SLC29A2 HMGCS2 MCEE MYO6 PPP1R3G RNF149 HUS1 OGT MKS1 CTSD PLCD1 SCP2 ZFP28 PIR LGALS3BP TCF7L1 PACRG SLC35D1 BRD8 HDHD2
Column: ncomms10717-s5.xlsx-Astrocytes_Cahoy-Astrocyte_marker_genes_Cahoy_et_al_2008
Caption: Supplementary Data 4Tables for all neural cell type marker gene sets tested for enrichment of sex-differential expression

Genes (717): AOAH PDK1 GFAP DUSP4 PHF20 TAL1 FCGR2A CTNNB1 FBP2 VHL HIF1A COL1A2 GABPB1 FSCN2 CCL8 SKIL IL3RA ERGIC3 UGT2B11 LMAN1 CFI INTS9 FMOD SLC11A1 SEPHS1 GLB1L2 MAP3K8 CDC14A PRPF4 ASB4 LHB UNC13A BRD4 DNASE1L3 TMBIM6 CALM1 RUVBL1 TGFA JMJD6 ALOX5 COX6B1 RXRA SLC1A2 ITGB7 HMX1 VPS72 ZNF211 BNIP3 EPB41L3 MELTF ASCL1 CDH2 SOCS1 NR1D2 MT1G SLC8A1 ERBB3 KRT15 PRDM2 NDEL1 MFAP3 INSL3 DPYSL3 ENPP2 UBE2D3 CAV2 MFGE8 SDC2 PCNX1 CEBPD RNASE2 POLA2 CSF2RA DRC3 GUCA2A PRKAB2 FZR1 CEMIP ARHGAP29 ITGAV MTCP1 TAB2 PHLDA2 GDPD5 CXCL6 THRB SCG5 FSTL3 ACKR5 CCL20 SRD5A1 MED24 GIMAP5 SLC25A40 NFAT5 GRPEL1 PFDN1 FRAT2 PTPN1 SATB1 OSGEP NLRP3 FN1 ADH1A RTN1 SURF2 BCL10 STK17B SNRPC ADTRP PDE4A P2RY14 RHOBTB1 ALDH1A2 COL13A1 PLOD2 FCMR CD44 F3 CXCL8 BOLA2B PTGS2 ARL4C TFEB SERPINA1 PAK5 PLA2G4A F13A1 IL6 CDH11 CCR2 DUSP9 ERC2 PPARA PTOV1 SPINK5 LAS1L RPA3 SLC16A3 CASR RAB33A PRP4K SMO PTPN7 ADNP2 IDO1 PRODH GAS6 FUT6 SERPINE1 EIF4G1 EML1 CXCL2 CTSW FGL2 CLK2 RUNX3 HSPG2 RAG1 CACNA2D1 PROCR CAMK2G DENND2B MUC5B SERPINB8 CCND1 CCN1 MYO7A ARHGEF1 YIPF2 CRYAB IL1RAP IL7R DUSP1 PLPP3 WWTR1 ZKSCAN5 QSOX1 MMP9 HK3 ID3 NFIC WEE1 HTR7 NOAZFP RBM25 TIMP1 GLMN CCL21 IFT54 WT1 FABP1 JUNB GCH1 BUB1 FMNL1 ACSL4 RAMP1 BMPR2 ZNF428 ZFR2 E2F4 CBX2 STARD5 TRIM3 RNASE1 C4B PTPN2 SUOX PRKD3 AMOT ZNF3 NHERF1 FKBP4 IFNA6 CDK16 CLN5 NCAN PHTF2 FLNC GNA13 ABCB4 FOLR2 CRY2 KIF5B PFN2 RND2 IL10RA CD14 SUPT6H CCN2 FARS2 OR2B6 CH25H HUWE1 LTB TBCD CACNA1G RRP12 ERCC8 MRPL28 FLT1 IL17RA PIK3R3 ERF ALG3 TGM2 REL SPR DXO RPP40 COMMD4 NFRKB CCL17 TYMP MET OLR1 SAMD14 PDE4B BUD23 FPR3 ELAVL4 AOC2 TRPV6 HES2 CNR1 SCG2 PHLDA1 CD80 MEGF9 MAGEA6 PAPSS2 THBS4 CDC5L TCOF1 RAB6D CD163L1 IFRD2 GNAZ ATRN CLCNKA TLR5 GNS CD302 CYRIA PTPRS RAB31 FOS DHFR ARF6 KLF11 VIPR2 FURIN NRTN ARR3 STK4 GDI2 HOXD9 APEX1 MGAM PAPPA SST MCM3 TTLL1 CCL1 SIX1 NPHS1 DKK1 RNASE6 SRGAP3 GLRX3 CFH SH3GL1 GABRA6 CORO1A RAE1 TRO ELOA NTRK3 ITPR3 SP100 CELA3A STAB1 TRIB2 FKBP1C ENO3 AGFG1 GNAO1 FGF4 TMEM47 INPP4A IGFBP3 IGFBP5 PRPF6 TMED7 BCL2L1 DENND3 CRX SFI1 IL12RB1 ZIC3 GFRA2 COL17A1 ATOSB PKMYT1 NPHP1 KLHDC3 PDE6A GBX1 NPTX1 FUBP1 RGR CCL7 LRRC41 C1S GPT ELK4 NT5E IRS2 SMAD1 LY6G6C ARID5A KCNJ15 OAS1 ARID5B CASP9 PRKACA RASGRP3 TYR CCL22 GPX2 SIPA1L1 CLCN3 MERTK PTPRJ PPP1R8 DECR1 HK2 SRPX2 CIT ZCCHC24 CFLAR NOTCH4 CLCN2 MYB AKR1C1 CYLD JAK3 TOX3 UGT2B17 GK TLE1 CLPS DRG1 DCX ZNF510 CITED1 ART3 MPO RAPSN S100B NMNAT2 ZBED4 MAX NFIB MYBL1 ABCB8 CALD1 SLCO2B1 MPZL1 IFI35 PLTP TGFBI CYP4A11 SLC31A2 MPDU1 PRSS3 CLDN9 RGP1 SMARCD1 CEP43 SCRIB SRC MAP1A RHOB KRT20 GATA1 CDK14 GRM1 CD69 MMP7 PLAUR ITGBL1 PTH PAX2 RAB35 ZNF24 FILIP1L IRF4 ALOX15 SVIL FGFR2 RAB5A EFNB1 LAIR1 REPS2 SGCE THBS2 PITPNB PSEN1 PDPN SSBP1 DGKG ALK VPS4B IL1RN H1-0 SBF1 TP53I11 CSH2 DDN CDS1 ABCC3 EFNA5 FOXC1 H1-3 RGS16 PLS3 ZFP36 ATN1 SORL1 H2BC11 F2R AKAP10 DNAJC3 CALR PDGFRA PDZRN3 GCGR CDC42 DENND4A LAMB1 CARD10 DUSP5 CGGBP1 MYC PPP2R3A L3MBTL1 ELK1 ENPP1 GPR68 DDX51 TRH H2BC12 DCAF7 CEACAM1 BMP6 TLR2 TSPYL2 NCF4 RBPMS TNNI3 EMP1 CLTCL1 SERPINE2 FAT1 CR1 SLA VAPB EPHA5 HBEGF FADS1 PSKH1 MAPT OLFML2B TPM1 IL11 IL1B MVK MEP1A GH2 IHH IER3 GM2A COL4A6 UBE2D2 DIRAS3 INHBA CAMK1 LPAR1 MYO1B PDK3 GAP43 VDR IFNA21 IGLL1 ITM2B HTR4 MAGEA8 ETS2 RHOBTB3 ZNF133 MBOAT7 CDK8 MLLT11 AGPAT1 SRPK2 MAP1B PGAP2 LRP4 TNFSF12 ITGB3 LAIR2 ZNF516 HES1 DLG5 PTPN22 MALT1 NAIP NFATC4 EIF4G3 ACHE DHCR24 ETV5 ZNF787 PIM1 PTPRO RPE65 ROS1 ZNF549 MECOM VAMP5 PTX3 GPR65 S100A8 H1-2 FCGR2B GPX3 EIF4EBP1 RB1 ABCA2 TCTN3 WNT5A CACNG3 AAMP AGR2 COL2A1 PAX3 SNAPC2 LECT2 DDX3X ITGA9 PTGER3 CD163 MYLK GTF2A1 CD4 CAV1 LAMP3 BID RNF126 PTAFR DLX2 SRGN DSC2 KLF1 CENPX MAOA ADGRE2 WDR73 FCGR3A GEM PNN CFHR2 CHGB SFPQ ELAC2 TPM2 ESRRG BRCA2 HOXA3 GABRB1 RFC5 CD40LG THBD S1PR1 EIF4A3 MYL3 ARMC6 IL33 HMMR FLT3LG BRME1 SMAD7 TCF7L2 CACNB2 ST8SIA4 SERPINA7 MIOS CREM SLC39A8 SGPL1 NOP16 EPHX2 ANPEP HMOX1 RUNX1 PRR5-ARHGAP8 ALOX5AP CASK TIMP3 VEGFA IRF8 OTC THBS1 CXCL12 DAZL TK1 ENTPD5 TFRC ZSWIM8 PTPRZ1 OVOL3 CHEK2 LYN PIP CNGB1 NR4A3 TRAF2 PSG3 ALDH4A1 PLEC RFTN1 ATP2B4 RSAD2 TMPRSS15 PPEF2 POU2AF1 FBLN2 PPIH TIAM1 ARHGAP5 TNC PCGF1 P2RY6 ASMTL UPK1A CLIC2 IGFBP4 ARID1A DFFA ACVR2B BAZ2A TNFRSF8 TRAM2 NID2 RER1 ASXL3 RGS2 CSF1R BRCA1 CCL2 AGER SLC5A3 IGF1 SLC15A1 PLSCR1 SCNN1D TUSC3 GBP1 RAD23A RFPL1 CD247 S100A9 ID1 CXCL5 GRB2
Column: ncomms10717-s5.xlsx-Microglia_Albright-Description
Caption: Supplementary Data 4Tables for all neural cell type marker gene sets tested for enrichment of sex-differential expression

Paper: PMC4762891 (part 3 of 8)
